Paper: PMC3268620
Source: Rummagene, which extracts columns of genes from supplementary tables. Genes are given as human symbols even where the study used another organism, and not in the table's order.

Column: fgene-02-00067.nxml--Gene_name
Caption: In ovarian cancer, a number of TSGs have been found to undergo hypermethylation (Table **1**)  Tumor suppressor genes (TSGs) regulated by epigenetic mechanisms in ovarian cancerBRCA1hMLH1CDKN2A (p16)CDKN1A (p21)LOT1DAPKTMS1/ASCRASSF1AGATA4GATA6PTENAPC
Genes (9): APC, BRCA1, DAPK1, GATA4, GATA6, MLH1, PLAGL1, PTEN, RASSF1
